Paper: PMC8791588
Gene lists read by software from the paper's tables and supplementary files (Rummagene). Names were converted to human gene symbols, whatever the organism studied; row order is not kept.

Column: advancesADV2021005118.nxml--Gene
Caption: increased burden of rare variants that surpassed exome-wide significance was seen in 10 genes (**Table 2**)  Gene burden analysis results for genes achieving exome-wide significanceCFBDNASE2FGFRL1NEURL3CCL5IL5RAKCNK18TBCCD1TBL1XVWF
Genes (10): CCL5 CFB DNASE2 FGFRL1 IL5RA KCNK18 NEURL3 TBCCD1 TBL1X VWF
